Source: Rummagene, which extracts columns of genes from supplementary tables. Genes are given as human symbols even where the study used another organism, and not in the table's order.

Genes (15): ACAN AGT APOE CD36 CD40 EDN1 GLI1 ITGA3 ITGA7 NTRK2 TGFB2 TNF VTN VWF WNT5A
Column: 13023_2016_Article_531.nxml--Gene
Caption: network was calculated by Cytohubba, which identified hubs as nodes with the degree value >2**5**  Top 15 hub nodes identified in PPI network for DEGs from ALS fibroblast samples and control fibroblast samplesTNFEDN1AGTWNT5AAPOEVWFACANCD36VTNCD40NTRK2ITGA3ITGA7GLI1TGFB2

Genes (897): A2M ABCA13 ABCA3 ABCC2 ABCG1 ABI3BP ABLIM1 ABLIM2 ACADL ACAN ACTA2 ACTN3 ACTR3C ADA2 ADAMTS17 ADAMTS3 ADAMTS9 ADCY4 ADGRD1 ADRA1D ADRA2C AGT AIG1 AJAP1 AK8 AKAP6 AKR1C8 ALDH1A1 ALDH1A2 ALDH1A3 ALOX15 ALPL ALX1 AMH AMIGO2 ANK1 ANKRD1 ANKRD2 ANKRD30A ANKRD30B ANKRD7 ANXA10 ANXA3 AP1M2 APBA2 APCDD1L APOBEC3H APOD APOE AQP9 ARC AREG ARHGAP44 ARHGDIG ARHGEF37 ASB2 ASB5 ASPA ASS1 ATF3 ATP1A3 ATP2A3 ATP6V1G2 ATRNL1 AXDND1 BAMBI BARX2 BCAM BEST3 BEX1 BEX2 BNC1 BRINP2 BRSK1 C16orf86 C1QTNF3 C1orf115 C1orf162 C1orf54 C1orf94 C3orf49 C3orf80 C9orf43 CACHD1 CACNA1G CACNA2D3 CACNB4 CACNG3 CALHM6 CAMK1G CAPN6 CAPNS2 CARD10 CARD16 CASS4 CATSPER1 CBX2 CC2D2B CCDC110 CCDC126 CCDC169-SOHLH2 CCDC181 CCDC81 CCK CCN4 CCND2 CCNJL CCNP CD163 CD163L1 CD19 CD24 CD36 CD40 CD74 CDC50B CDH10 CDH15 CDH22 CDK18 CDKN1C CDNF CDRT4 CELSR2 CERS4 CFAP299 CGB1 CGB2 CGB5 CGB7 CGB8 CGNL1 CHAC1 CHI3L1 CHN2 CHRD CHRDL2 CHST15 CILP CIMIP6 CKB CKMT1A CKMT1B CLDN4 CLEC14A CLEC3B CLIC3 CLU CMPK2 CMTM8 CNIH2 CNN1 CNTF COCH COL11A1 COL13A1 COL14A1 COL18A1 COL24A1 COL6A6 COL9A3 COLEC12 COMP CORIN COX8C COXFA4L3 CPA4 CPNE5 CPVL CPXM2 CPZ CRLF1 CSF3 CST6 CTNNA2 CTRB2 CTSH CTTNBP2 CXCL1 CXCL12 CYP2E1 CYP2U1 CYTL1 DAPK1 DAPK2 DCAF4L1 DCAF8L1 DDIT4L DEF6 DENND2A DEPP1 DERL3 DGAT2 DIRAS3 DISP2 DKK2 DLX4 DNALI1 DNASE1L3 DNER DOK6 DPEP1 DPRX DPT DRC2 DRD5 DTX4 DUOX1 DUOXA1 DUSP2 DYNC1I1 DYSF EBF2 EBF3 EBF4 ECHDC3 EDIL3 EDN1 EFEMP1 EFHD1 EFNA5 EFNB2 EFNB3 EGFLAM EGR2 ELANE ELAVL2 ELFN1 ELN ELOVL3 ENHO ENPP2 EPB41L4A EPHA3 ERN1 ETNK2 EXTL1 FABP3 FABP4 FAM131B FAM13C FAM209A FAM221B FAM241B FAM90A1 FAM90A7 FANCB FBF1 FBXO2 FBXO32 FCER1G FER1L6 FEZF2 FGD4 FGF11 FGFBP2 FILIP1 FITM1 FNDC1 FOXC2 FOXD2 FOXF1 FOXL2 FOXP3 FST FTCDNL1 FUCA1 GAB3 GABRA4 GAL GALNT9 GARIN1A GCNT3 GDF15 GGT1 GGT5 GGTLC1 GGTLC2 GHRL GJA3 GLI1 GMFG GNAZ GPC3 GPC4 GPR26 GPR4 GPX3 GRB14 GREB1L GREM1 GRIA1 GRIN3B GRPR GSG1L GUCY1A2 GULP1 H4C6 HAAO HACD2 HAND2 HAP1 HAPLN1 HAS1 HAS3 HCRTR1 HES1 HES4 HEY1 HEYL HHAT HHEX HHIP HHIPL1 HLA-DOB HLA-DPA1 HLA-DPB1 HLA-DRB3 HLA-DRB4 HMSD HOATZ HOOK1 HOXA1 HOXA13 HOXA3 HOXA6 HOXB13 HOXB8 HOXB9 HOXD1 HOXD10 HS3ST4 HSD17B6 HSD17B8 HSPA12B HSPB7 HUS1B IBSP ICAM2 ICOSLG IFI27 IFI27L1 IFI30 IFI6 IFNW1 IGDCC4 IGFBP2 IGFBP7 IGSF1 IGSF5 IL19 IL24 IL32 IL33 IL34 IL36B IL7 INAVA INHBB INPP5J IQCH IRAG1 IRX1 IRX4 ISG15 ITGA10 ITGA2B ITGA3 ITGA6 ITGA7 ITGB2 ITIH6 ITPRID1 IVNS1ABP JAG1 JAG2 JPH3 JUP KAZALD1 KCNAB2 KCND2 KCNH8 KCNK1 KIAA0040 KIAA1671 KIF13B KIRREL3 KLC3 KLHL13 KRT12 KRT13 KRT14 KRT16 KRT17 KRT18 KRT19 KRT3 KRT4 KRT5 KRT6A KRT6B KRT6C KRT7 KRT71 KRT72 KRT73 KRT76 KRT79 KRT84 KRTAP4-11 KRTAP4-12 KRTAP4-7 KRTAP4-8 L1CAM LAMA5 LAMP5 LANCL3 LAPTM5 LBX2 LCE1A LCE1B LCE1E LCE2B LCE2C LCE3C LCE3E LCP1 LCTL LDB2 LDHC LDHD LEAP2 LENG9 LGALS12 LGALS3BP LGALS7 LGALS7B LGALS9 LGALS9C LGI2 LGI4 LGR5 LHB LHCGR LHFPL3 LHX2 LINGO1 LIPC LIPT2 LMO2 LMO3 LMOD1 LOC728392 LONRF3 LOXL3 LOXL4 LPCAT2 LPXN LRRC15 LRRC32 LRRC4 LRRC55 LRRC61 LRRC75A LRRN3 LSAMP LSP1 LVRN LXN LY6G5B LYG1 LYNX1 LYPD1 LYPD6B MAB21L1 MAMDC2 MAPK10 MAPK13 MARCKSL1 MCAM MCF2L MDK MEGF10 MEOX2 MEST MFAP4 MGARP MKRN3 MMP1 MMP11 MMP12 MMP13 MMP7 MN1 MPZ MTUS1 MTUS2 MX1 MX2 MYCBPAP MYL10 MYL3 MYL4 MYLIP MYO15B MYO16 MYOC MYOCD MYOZ1 MYOZ2 MYPN MYRIP NAP1L2 NCAN NDNF NEDD9 NEFL NEFM NFIB NGEF NHERF2 NIPAL4 NKD2 NKX2-1 NKX2-2 NLGN1 NLRP10 NMNAT2 NOCT NOS1AP NOTCH3 NPL NRG2 NRXN2 NRXN3 NSG1 NTF3 NTN4 NTRK2 NTRK3 NXPE2 NYNRIN ODAD2 OLFM2 OLFML2B OR1Q1 OR2C3 OTOF OTOGL OXTR P3H2 PADI1 PAK6 PALLD PALM3 PALMD PAQR9 PAX9 PBX1 PCBP3 PCDH1 PCDH12 PCDH15 PCDHA1 PCDHA10 PCDHA12 PCDHA13 PCDHA2 PCDHA3 PCDHA4 PCDHA7 PCDHA8 PCDHAC1 PCDHAC2 PCDHB4 PCDHB5 PCDHB6 PCED1B PCP4 PCSK1N PDE1A PDE2A PDE5A PDGFA PDLIM1 PEAR1 PEG3 PENK PF4 PF4V1 PGBD2 PGF PGR PHACTR3 PHYHIP PI3 PIR PKDCC PKDREJ PKHD1 PLA2G5 PLAAT3 PLAAT4 PLBD1 PLCB1 PLCB4 PLCXD3 PLEKHB1 PLEKHG7 PLK2 PLPP2 PLXDC2 PLXND1 PM20D1 PMEL PPM1H PPP1R13L PPP1R14A PPP1R14C PPP2R2C PPP4R4 PRAC2 PRDM16 PRELP PREX2 PRG4 PRH1 PRH2 PRL PRPH2 PRR15 PRR29 PRR9 PRRG2 PRSS1 PRSS12 PRSS23 PRSS35 PSTPIP1 PTGDS PTGER3 PTGIS PTH1R PTHLH PTK2B PTPRD PTX3 RAMP1 RAP1GAP RAPGEF3 RARB RARRES2 RASAL1 RASGEF1A RASGRF2 RASGRP1 RASL11A RASSF4 RASSF7 RBP4 RDH8 REEP6 RELN RERGL RET RFLNA RGCC RHBDL3 RHPN2 RIMS1 RIMS3 RNF128 ROR2 RPA4 RPP25 RS1 RSPH6A RXFP1 RYR1 S100A14 S100P SACK1G SALL1 SAMD11 SAMD12 SAMD14 SCAMP5 SCN9A SCNN1G SCUBE3 SCX SDR42E1 SEL1L3 SEMA3D SEMA3F SEMA5B SEMA6B SEMA7A SERPINA10 SERPINB4 SERPINF1 SERPINI1 SERTAD4 SEZ6L SFN SFRP1 SFRP2 SFRP5 SFTPD SGCA SH2D2A SHANK2 SHC2 SHISAL1 SHROOM2 SIT1 SLC16A3 SLC16A5 SLC16A6 SLC17A7 SLC1A1 SLC1A7 SLC24A3 SLC25A27 SLC27A1 SLC2A5 SLC2A9 SLC30A3 SLC34A2 SLC35F2 SLC35G1 SLC6A2 SLC7A9 SLC9B1 SLCO2A1 SLCO3A1 SLFN12L SMIM45 SMOC1 SMOC2 SNAI1 SNAP25 SNX10 SOHLH2 SORBS2 SORCS1 SORT1 SOX11 SOX3 SOX4 SP5 SPATA17 SPEF1 SPEG SPINK1 SPINT2 SPOCK2 SPOCK3 SPON1 SPON2 SPP1 SRCIN1 SRGN SRPK3 SSC5D SST SSTR3 SSX5 SSX7 ST3GAL5 ST6GALNAC3 ST6GALNAC5 ST8SIA2 STARD10 STMN3 STYK1 SUSD2 SUSD3 SVBP SYCE2 SYN1 SYNGR2 SYT7 TAC1 TAGLN3 TAL2 TBC1D2 TCF7L1 TDRD10 TES TEX22 TEX9 TFAP2A TGFB2 TGM2 THBD THBS4 TIMP4 TINAGL1 TLL1 TLR4 TLX2 TM4SF1 TM6SF2 TMC6 TMEFF2 TMEM132B TMEM132D TMEM140 TMEM151A TMEM229B TMEM240 TMEM253 TMEM37 TMEM51 TMEM59L TMEM74 TMOD1 TMOD4 TMT1B TNF TNFRSF10C TNNC1 TNXB TOGARAM2 TOM1L1 TOR4A TOX2 TP53INP1 TPD52 TPD52L1 TPM2 TRABD2A TREM1 TRIL TRIM54 TRIM63 TRNP1 TRPC6 TRPV2 TSHR TSPAN10 TSPAN11 TSPAN13 TSPAN15 TSPAN18 TSPAN2 TSPAN33 TSPAN8 TTC9 TULP1 TULP2 TVP23C-CDRT4 TWIST2 TXNDC2 UBL4B UBQLNL UBTFL1 UCN2 UCP2 UGT2B10 UPK2 USP2 VSTM2L VTN VWF WDFY4 WFDC1 WNK4 WNT10B WNT2 WNT5A XAB2 XIRP1 XKR6 XPNPEP2 YPEL4 ZBTB6 ZCWPW2 ZFHX2 ZFP57 ZMAT1 ZMAT4 ZNF233 ZNF396 ZNF461 ZNF467 ZNF488 ZNF496 ZNF550 ZNF630 ZNF736 ZNF772 ZNF878 ZNF880 ZSCAN20 ZSWIM5
Column: 13023_2016_531_MOESM1_ESM.xlsx-Sheet1-Gene

Paper: PMC5097384
